Paper: PMC11612623 (part 1 of 3)
Source: Rummagene, which extracts columns of genes from supplementary tables. Genes are given as human symbols even where the study used another organism, and not in the table's order.

Column: mcr-23-0958_supplementary_table_s1_suppst1.xlsx-Sheet1-Unnamed_1
Genes (212): AQR AR BCAS2 BCLAF1 BUD13 BUD31 C9orf78 CACTIN CCAR1 CCDC12 CD2BP2 CDC40 CDC5L CDK10 CELF1 CELF2 CELF3 CELF4 CELF5 CELF6 CHERP CLK1 CRNKL1 CTNNBL1 CWC15 CWC22 CWC27 DDX19B DDX23 DDX39A DDX39B DDX41 DDX46 DHX15 DHX16 DHX35 DHX8 EFTUD2 EIF4A3 ELAVL2 ELAVL3 ELAVL4 ENY2 ESS2 FAM32A FAM50A FRA10AC1 GPATCH1 GPKOW HNRNPA1 HNRNPA2B1 HNRNPAB HNRNPC HNRNPF HNRNPH1 HNRNPK HNRNPL HNRNPM HSPA1A HSPA1B HSPA8 IDH1 IK ISY1 KHDRBS1 KHDRBS2 KHDRBS3 LENG1 LSM2 LSM3 LSM4 LSM5 LSM6 LSM7 MAGOH MBNL1 MCM3AP MEPCE MFAP1 MSI1 NAA38 NOSIP NOVA1 NOVA2 NUP107 NXF1 PABPC1 PABPC4 PCBP3 PCID2 PHF5A PLK1 PLRG1 PNN PPIE PPIG PPIH PPIL1 PPIL2 PPIL3 PPIL4 PPM1G PPP2R1A PPWD1 PQBP1 PRCC PRPF18 PRPF19 PRPF3 PRPF31 PRPF38A PRPF4 PRPF40A PRPF6 PRPF8 PSIP1 PTBP1 PTBP2 PUF60 QKI RALYL RAVER1 RBFOX1 RBFOX2 RBM10 RBM17 RBM22 RBM25 RBM4 RBM5 RBM8A RBMS1 RBMX RBMX2 RBMXL2 RNF113A RNPS1 SAP18 SART1 SCAF11 SDE2 SF1 SF3A1 SF3A2 SF3A3 SF3B1 SF3B2 SF3B3 SF3B4 SF3B5 SF3B6 SFPQ SFSWAP SLU7 SMNDC1 SMU1 SNIP1 SNRNP200 SNRNP40 SNRNP70 SNRPA SNRPA1 SNRPB SNRPB2 SNRPC SNRPD1 SNRPD2 SNRPD3 SNRPE SNRPF SNU13 SNW1 SREK1 SRP54 SRPK1 SRPK2 SRRM1 SRRM2 SRSF1 SRSF10 SRSF12 SRSF2 SRSF3 SRSF4 SRSF5 SRSF6 SRSF7 SRSF8 SRSF9 STEEP1 SUGP1 SYF2 TADA1 TARDBP TFIP11 THOC1 THRAP3 TIA1 TIAL1 TRA2A TRA2B TXNL4A U2AF2 U2SURP USP39 WBP11 WBP4 WDR83 XAB2 YBX1 ZMAT2 ZNF830

Column: mcr-23-0958_supplementary_table_s2_suppst2.xlsx-Sheet1-Unnamed_7
Genes (953): AASS ABCD4 ABHD11 ABHD15 ABHD3 ABHD6 ACBD7 ACP3 ACRV1 ACSF3 ACSS2 ACYP1 ADAM11 ADAMTS1 ADAP1 ADAP2 ADGRL3 ADM2 ADORA1 AGFG2 AHI1 AIF1L ALDH1B1 ALDH1L2 ALDH2 ALDH4A1 ALDH7A1 AMACR AMIGO2 AMY2B ANG ANKRD34B ANKRD52 ANKS6 ANLN ANXA1 ANXA9 AOPEP AP1S2 APLN APOBEC3B APOL2 AQP3 ARHGAP33 ARHGEF39 ARL17A ARRDC3 ASF1B ASIC1 ASNS ASPM ASRGL1 ATAD2 ATCAY ATF7-NPFF ATOH8 ATP10D ATP1A3 ATP2B3 ATP5MC1 ATP6V1C2 ATP8A1 AURKA AURKB B3GAT3 B4GALNT1 BARD1 BARX1 BASP1 BDH2 BHLHA15 BICRA BIN1 BIRC5 BKGD BLOC1S3 BRCA1 BRCC3 BRINP1 BRIP1 BRME1 BTN3A1 BUB1B C12orf75 C1QL1 C1QTNF3 C1S C21orf58 CA11 CAB39L CACNA1D CALM1 CALR CALU CAMK2N2 CAMKV CANX CAPN2 CAPRIN2 CASD1 CASP7 CATSPERH CAVIN1 CBLB CBS CCDC120 CCDC127 CCDC174 CCDC57 CCDC7 CCNA2 CCNE1 CCNE2 CCNP CCSER1 CCZ1 CD68 CDC20 CDC25A CDC40 CDC45 CDC6 CDC7 CDCA3 CDCA5 CDCA8 CDH15 CDH18 CDH6 CDK1 CDK14 CDK2 CDKN1C CDKN2C CDKN2D CDKN3 CEBPG CELF5 CENPE CENPF CENPK CENPM CENPQ CENPU CEP152 CEP20 CEP55 CFAP36 CFAP45 CGA CHAC1 CHAF1B CHAMP1 CHGB CHRM4 CHRNA2 CHST12 CHST7 CIAO2B CIP2A CKAP2 CKAP2L CKB CKS1B CKS2 CLCN3 CLDN11 CLEC11A CLGN CLIC4 CLIP4 CLSPN CNEP1R1 CNPY4 COL5A2 COL6A2 COLEC12 COTL1 CPE CPLANE1 CPNE1 CPNE2 CPNE4 CRABP1 CREBL2 CREBRF CREG1 CROT CSPG4 CSPG5 CTSV CYB5B CYP1A2 DACH2 DACT3 DBF4 DCAF8 DCP1A DCUN1D3 DCXR DDIT4L DDX19B DEPDC1 DEPDC1B DGKA DHCR7 DHFR DHRS2 DHTKD1 DIAPH3 DIO2 DISC1 DISP1 DLG5 DLGAP5 DMBX1 DNAH7 DNAJB11 DNAJB5 DNAJC3 DNAJC9 DNALI1 DNASE1 DOCK9 DOK6 DONSON DPM3 DPYSL5 DSC2 DTL DTX3 DTYMK DUSP1 DUSP16 DUSP4 DUSP9 DYNC2I1 DYNLT2 DYRK1B E2F1 E2F2 E2F7 E2F8 EBP ECE1 ECT2 EEF1A1 EFHD2 EFNA2 EIF2B5 EIF3E EIF3F EIF3L EIF4EBP1 ELAPOR1 ELF3 ELF5 ELOVL2 ELOVL7 ELP2 EML3 EMSY ENHO ENOX2 ENPP5 ENTPD2 EPB41 EPC1 ERCC6L ERICH1 ERMP1 ESCO2 ETFRF1 ETV1 EZH2 F3 FA2H FAAP24 FADS1 FADS2 FADS3 FAM114A1 FAM131C FAM222A FAM229B FAM237B FAM43A FAM89A FANCA FANCD2 FANCI FAT1 FBXO36 FBXO5 FEN1 FERMT3 FGFR4 FGFRL1 FHIP2A FHIT FIRRM FKRP FLNC FMC1 FMNL3 FN3KRP FNDC10 FOSB FOXM1 FOXRED1 FSTL3 FUOM FXYD6 FZD2 FZD6 FZD8 FZD9 GABRA1 GABRA3 GANAB GASK1B GATA3 GCNT1 GEM GET1 GFPT2 GGT1 GHR GINS1 GINS2 GINS3 GINS4 GK5 GLB1L2 GLIPR1 GLIPR2 GMDS GMNN GNB1L GNB5 GNG13 GNG4 GOT1 GPR153 GPR176 GPR35 GPRIN1 GPRIN2 GPSM2 GRAMD2B GRID2 GRIK2 GRIN2C GSR GTF2IRD2 GTF2IRD2B GTSE1 H2AC25 H2AC6 H2AX H2AZ1 H2BC12 H3C10 H3C6 H4C11 H4C15 H4C9 HAP1 HASPIN HELLS HERPUD1 HES4 HES6 HEXA HGFAC HIF3A HIGD1A HJURP HK2 HMMR HNRNPDL HOPX HOXC11 HPS1 HSD17B7 HSPA5 HSPB8 HTRA2 HYOU1 ID3 ID4 IDE IDS IER5L IFI30 IFITM3 IFT88 IGBP1 IGF1 IGFBP1 IGFBP3 IMPACT IMPDH1 INCENP INHBB INPP1 IQCN IQGAP3 IRF5 ISM2 ISOC2 JAM3 JMJD1C JMJD7 JRKL KCND2 KCNQ2 KDELR3 KHK KIAA0513 KIF11 KIF14 KIF18B KIF21B KIF23 KIF26A KIF4A KLF4 KLF9 KLHL18 KLHL28 KLHL29 KLHL35 KLK1 KMT5A KPNA2 KREMEN2 KRT8 LAMA3 LGI2 LGI3 LIG1 LIMA1 LIN52 LIN7B LIPH LMNB1 LOC102724428 LRATD1 LRIG3 LRR1 LRRC3 LRRC49 LRRC75A LRRC75B LRRIQ1 LSS LUZP2 LXN LZTR1 MAD2L1 MAF MAFA MAGT1 MAN1A1 MAN2A1 MAN2B1 MANF MAOA MAP3K12 MAP7D2 MAPK4 MASTL MATN2 MCAM MCM10 MCM2 MCM3 MCM5 MCM8 MDC1 MDM2 ME2 MED11 MEIS3 MELK MELTF MESD METTL8 MFAP1 MFAP3L MGAT4C MKI67 MMAB MMP15 MMP17 MOCS1 MPV17L2 MRS2 MSRB1 MSX1 MT1G MT1X MT2A MTCL1 MTERF1 MTFP1 MTFR2 MTMR11 MTMR2 MTRF1 MVD MVP MYADM MYBL2 MYL6 MYOF NANOS1 NANS NAP1L1 NCALD NCAPG2 NCMAP NECAB2 NECTIN4 NEIL1 NEIL3 NEK11 NEK2 NEK4 NEK5 NES NETO2 NEURL1B NFATC1 NFKBIZ NIBAN1 NID1 NKPD1 NKX3-1 NME1-NME2 NOMO3 NOP53 NOTUM NPR1 NPR3 NPTX1 NPTX2 NPTXR NQO1 NR1H3 NR3C1 NRBP2 NRG4 NRGN NRROS NRTN NSDHL NUDT1 NUDT17 NUDT8 NUSAP1 NXPE3 NXPH4 OAF OGFR OGG1 OIP5 ORC6 OSBPL3 OSBPL8 OSR2 PAQR4 PBK PBX4 PBXIP1 PC PCDH9 PCDHB10 PCDHB14 PCDHB15 PCDHB7 PCDHGA3 PCF11 PCNA PDE3B PDE4A PDE4B PDE4D PDGFA PDIA4 PDLIM1 PDLIM7 PER2 PERP PFDN5 PGGHG PHLPP2 PIF1 PIK3IP1 PIK3R2 PIK3R3 PIM1 PIMREG PKMYT1 PLA2G3 PLAUR PLCD1 PLEK2 PLEKHB1 PLEKHG2 PLEKHG4 PLGRKT PLIN5 PLK1 PLOD2 PLPP2 PLXND1 PMAIP1 PNPO POC1A POLA2 POLD1 POLQ POLR3GL POMGNT2 POT1 PPIF PPP1R10 PPP1R14A PPP1R3B PPP1R9A PRAC1 PRAC2 PRADC1 PRC1 PRIM1 PRKCSH PRKDC PRPF3 PRPH PRRT4 PRSS16 PSMC3IP PSME3 PSRC1 PSTPIP2 PTCH1 PTGDS PTGER4 PTGS2 PTPRE PYCR1 QPCTL RAB13 RAB25 RAB26 RAB27B RAB8B RABGGTB RACGAP1 RAD51 RAD51AP1 RASGRP2 RBMS2 RCAN1 RCN1 RCN3 RDH16 RDH5 RECQL REEP2 REEP4 REEP6 RELB REPS1 RFC2 RFC3 RFC5 RFLNB RFTN1 RFX2 RGL1 RGPD1 RHBDF1 RHEBL1 RIMBP3 RIN2 RIPPLY3 RIT1 RMI1 RMI2 RNASE4 RNASEH2A RNF138 RNF227 RORC RPL17 RPL27A RPL28 RPL34 RPL37 RPL39L RPS12 RPS13 RPS26 RPS27 RPS6KA1 RPS7 RRAGB RSF1 RSPH1 RTKN2 RTN4R RTN4RL2 RUMY3 RUMY4 S100A11 S100P SAC3D1 SACK1D SAGE1 SAPCD2 SARDH SAT1 SCAMP1 SCD SCML1 SDF4 SEC24D SELENOP SEMA3D SEMA3G SEMA6A SEPTIN4 SERPINI1 SERTAD3 SETD3 SFTPA2 SFXN2 SFXN5 SGO1 SGO2 SH2D5 SH3BGRL SHCBP1 SHD SHISA8 SHMT1 SHMT2 SI SKA3 SKP2 SLC16A10 SLC16A4 SLC16A8 SLC16A9 SLC17A7 SLC1A4 SLC1A5 SLC22A31 SLC25A10 SLC25A23 SLC25A35 SLC2A4 SLC2A6 SLC31A1 SLC31A2 SLC35B1 SLC35D1 SLC35D4 SLC35E4 SLC38A3 SLC45A3 SLC47A1 SLC6A9 SLC7A1 SLC7A5 SLC7A8 SLF1 SLITRK5 SLX4 SMC2 SMN1 SMOC1 SNCB SNRNP25 SNTA1 SOX8 SP110 SPC24 SPDL1 SPHK2 SPPL2A SPSB1 SRRM3 SRRM4 ST8SIA6 STARD4 STEAP1 STEAP3 STIL STK11IP STK36 STOM STT3B SUSD5 SYNPO2 SYT1 SYT12 SYT4 SYTL2 TACC3 TAF1D TAF4B TASOR TBC1D23 TBC1D5 TCEA2 TCEAL1 TCF15 TCF7 TCIM TEAD3 TEDC2 TENT5A TEX30 TFRC THBS1 THEM6 TICRR TIMELESS TIPE1 TK1 TLCD3B TLCD4 TLE2 TMC7 TMED9 TMEM106B TMEM109 TMEM143 TMEM178B TMEM179 TMEM187 TMEM198 TMEM243 TMEM265 TMEM52 TMEM60 TMEM63A TMEM63C TMEM64 TMEM79 TMEM86A TMEM97 TMSB4X TNFRSF11B TNFRSF13C TNFSF15 TOMM40 TOP2A TOR4A TOX TP53I11 TPMT TPPP3 TPST2 TPX2 TRAIP TRAPPC13 TRIM13 TRIM46 TRIP10 TRIP13 TRNP1 TROAP TRPS1 TRPV3 TRPV4 TSC22D2 TSLP TSPAN4 TSPAN6 TSPAN8 TST TUBA1A TUBA1B TUBB4B TUBG1 TUBG2 TUFT1 TXNIP TYMS U2AF1L4 UBE2C UBE2T UBLCP1 UGT2B15 UGT8 UNC13B USP28 UXS1 VAMP1 VIL1 VIM VWA1 WDR62 WDR76 WFS1 WNT7B XRCC2 XRCC3 YBX2 YJU2B ZBTB18 ZDHHC3 ZFTA ZNF141 ZNF17 ZNF223 ZNF224 ZNF251 ZNF264 ZNF266 ZNF28 ZNF333 ZNF367 ZNF385A ZNF415 ZNF441 ZNF492 ZNF497 ZNF503 ZNF518A ZNF530 ZNF561 ZNF581 ZNF596 ZNF608 ZNF614 ZNF623 ZNF692 ZNF707 ZNF711 ZNF783 ZNF789 ZNF839 ZNF880 ZNG1E ZNRF2 ZSCAN30 ZWINT

Column: mcr-23-0958_supplementary_table_s2_suppst2.xlsx-Sheet1-Unnamed_8
Genes (977): AASS ABCD4 ABHD11 ABHD15 ABHD3 ABHD6 ACBD7 ACP3 ACRV1 ACSF3 ACSS2 ACYP1 ADAM11 ADAMTS1 ADAP1 ADAP2 ADGRL3 ADM2 ADORA1 AGFG2 AHI1 AIF1L ALDH1B1 ALDH1L2 ALDH2 ALDH4A1 ALDH7A1 AMACR AMIGO2 AMY2B ANG ANKRD34B ANKRD52 ANKS6 ANLN ANXA1 ANXA9 AOPEP AP1S2 APLN APOBEC3B APOL2 AQP3 ARHGAP33 ARHGEF39 ARL17A ARRDC3 ASF1B ASIC1 ASNS ASPM ASRGL1 ATAD2 ATCAY ATF7-NPFF ATOH8 ATP10D ATP1A3 ATP2B3 ATP5MC1 ATP6V1C2 ATP8A1 AURKA AURKB B3GAT3 B4GALNT1 BARD1 BARX1 BASP1 BDH2 BHLHA15 BICRA BIN1 BIRC5 BKGD BLOC1S3 BRCA1 BRCC3 BRINP1 BRIP1 BRME1 BTN3A1 BUB1B C12orf75 C1QL1 C1QTNF3 C1S C21orf58 CA11 CAB39L CACNA1D CALM1 CALR CALU CAMK2N2 CAMKV CANX CAPN2 CAPRIN2 CASD1 CASP7 CATSPERH CAVIN1 CBLB CBS CCDC120 CCDC127 CCDC174 CCDC57 CCDC7 CCNA2 CCNE1 CCNE2 CCNP CCSER1 CCZ1 CD68 CDC20 CDC25A CDC40 CDC45 CDC6 CDC7 CDCA3 CDCA5 CDCA8 CDH15 CDH18 CDH6 CDK1 CDK14 CDK2 CDKN1C CDKN2C CDKN2D CDKN3 CEBPG CELF5 CENPE CENPF CENPK CENPM CENPQ CENPU CEP152 CEP20 CEP55 CFAP36 CFAP45 CGA CHAC1 CHAF1B CHAMP1 CHGB CHRM4 CHRNA2 CHST12 CHST7 CIAO2B CIP2A CKAP2 CKAP2L CKB CKS1B CKS2 CLCN3 CLDN11 CLEC11A CLGN CLIC1 CLIC4 CLIP4 CLSPN CNEP1R1 CNPY4 COL5A2 COL6A2 COLEC12 COTL1 CPE CPLANE1 CPNE1 CPNE2 CPNE4 CRABP1 CREBL2 CREBRF CREG1 CROT CSPG4 CSPG5 CTSV CYB5B CYP1A2 DACH2 DACT3 DBF4 DCAF5 DCAF8 DCP1A DCUN1D3 DCXR DDIT4L DDX19B DEPDC1 DEPDC1B DERL3 DGKA DHCR7 DHFR DHRS11 DHRS2 DHTKD1 DIAPH3 DIO2 DISC1 DISP1 DLG5 DLGAP5 DMBX1 DNAH7 DNAJB11 DNAJB5 DNAJC3 DNAJC9 DNALI1 DNASE1 DOCK9 DOK6 DONSON DPM3 DPYSL5 DSC2 DTL DTX3 DTYMK DUSP1 DUSP16 DUSP4 DUSP8 DUSP9 DYNC2I1 DYNLT2 DYRK1B E2F1 E2F2 E2F7 E2F8 EBP ECE1 ECT2 EEF1A1 EFHD2 EFNA2 EIF2B5 EIF3E EIF3F EIF3L EIF4EBP1 ELAPOR1 ELF3 ELF5 ELOVL2 ELOVL7 ELP2 EML3 EMSY ENHO ENOX2 ENPP5 ENTPD2 EPB41 EPC1 EPOP ERCC6L ERICH1 ERMP1 ESCO2 ETFRF1 ETV1 EZH2 F3 FA2H FAAP24 FADS1 FADS2 FADS3 FAM114A1 FAM131C FAM222A FAM229B FAM237B FAM43A FAM89A FANCA FANCD2 FANCI FAT1 FBXO36 FBXO5 FEN1 FERMT3 FGFR4 FGFRL1 FHIP2A FHIT FIRRM FKRP FLNC FMC1 FMNL3 FN3KRP FNDC10 FOSB FOXM1 FOXRED1 FSTL3 FUOM FXYD6 FZD2 FZD6 FZD8 FZD9 GABRA1 GABRA3 GANAB GASK1B GATA3 GCNT1 GEM GET1 GFPT2 GGT1 GHR GINS1 GINS2 GINS3 GINS4 GK5 GLB1L2 GLIPR1 GLIPR2 GMDS GMNN GNB1L GNB5 GNG13 GNG4 GOT1 GPR153 GPR176 GPR35 GPRIN1 GPRIN2 GPSM2 GRAMD2B GRID2 GRIK2 GRIN2C GSR GTF2IRD2 GTF2IRD2B GTSE1 H2AC25 H2AC6 H2AX H2AZ1 H2BC12 H3C10 H3C6 H4C11 H4C15 H4C9 HAP1 HASPIN HELLS HERPUD1 HES4 HES6 HEXA HGFAC HIF3A HIGD1A HJURP HK2 HLA-DMB HMMR HNRNPDL HOPX HOXC11 HPS1 HSD17B7 HSPA5 HSPB8 HTRA2 HYOU1 ID3 ID4 IDE IDS IER5L IFI30 IFITM3 IFT88 IGBP1 IGF1 IGFBP1 IGFBP3 IMPACT IMPDH1 INCENP INHBB INPP1 IQCN IQGAP3 IRF5 ISM2 ISOC2 JAM3 JMJD1C JMJD7 JRKL KCND2 KCNQ2 KDELR3 KHK KIAA0513 KIF11 KIF14 KIF18B KIF21B KIF23 KIF26A KIF4A KIFC1 KLF4 KLF9 KLHL18 KLHL28 KLHL29 KLHL35 KLK1 KMT5A KPNA2 KREMEN2 KRT8 LAMA3 LGI2 LGI3 LIG1 LIMA1 LIN52 LIN7B LIPH LMNB1 LRATD1 LRIG3 LRR1 LRRC3 LRRC49 LRRC75A LRRC75B LRRIQ1 LSS LUZP2 LXN LZTR1 MAD2L1 MAF MAFA MAGT1 MAN1A1 MAN2A1 MAN2B1 MANF MAOA MAP3K12 MAP7D2 MAPK4 MASTL MATN2 MCAM MCM10 MCM2 MCM3 MCM5 MCM8 MDC1 MDM2 ME2 MED11 MEIS3 MELK MELTF MESD METRNL METTL8 MFAP1 MFAP3L MGAT4C MKI67 MMAB MMEL1 MMP15 MMP17 MOCS1 MPV17L MPV17L2 MRS2 MSRB1 MSX1 MT1G MT1X MT2A MTCL1 MTERF1 MTFP1 MTFR2 MTMR11 MTMR2 MTRF1 MVD MVP MYADM MYBL2 MYL6 MYO19 MYOF NANOS1 NANS NAP1L1 NCALD NCAPG2 NCMAP NECAB2 NECTIN4 NEIL1 NEIL3 NEK11 NEK2 NEK4 NEK5 NES NETO2 NEURL1B NFATC1 NFKBIZ NIBAN1 NID1 NKPD1 NKX3-1 NME1-NME2 NOMO3 NOP53 NOTUM NPR1 NPR3 NPTX1 NPTX2 NPTXR NQO1 NR1H3 NR3C1 NRBP2 NRG4 NRGN NRROS NRTN NSDHL NUDT1 NUDT17 NUDT8 NUSAP1 NXPE3 NXPH4 OAF OGFR OGG1 OIP5 ORC6 OSBPL3 OSBPL8 OSR2 PAQR4 PBK PBX4 PBXIP1 PC PCDH9 PCDHB10 PCDHB14 PCDHB15 PCDHB7 PCDHGA3 PCF11 PCNA PDE3B PDE4A PDE4B PDE4D PDGFA PDIA4 PDLIM1 PDLIM7 PER2 PERP PFDN5 PFDN6 PGGHG PHLPP2 PIF1 PIK3IP1 PIK3R2 PIK3R3 PIM1 PIMREG PKMYT1 PLA2G3 PLAUR PLCD1 PLEK2 PLEKHB1 PLEKHG2 PLEKHG4 PLEKHM1 PLGRKT PLIN5 PLK1 PLOD2 PLPP2 PLXND1 PMAIP1 PNPO POC1A POLA2 POLD1 POLQ POLR1H POLR3GL POMGNT2 POT1 PPIF PPP1R10 PPP1R14A PPP1R3B PPP1R9A PRAC1 PRAC2 PRADC1 PRC1 PRIM1 PRKCSH PRKDC PRPF3 PRPH PRRT4 PRSS16 PRXL2B PSMC3IP PSME3 PSRC1 PSTPIP2 PTCH1 PTGDS PTGER4 PTGS2 PTPRE PTPRK PYCR1 PYCR3 QPCTL RAB13 RAB25 RAB26 RAB27B RAB8B RABGGTB RACGAP1 RAD51 RAD51AP1 RASGRP2 RBMS2 RCAN1 RCN1 RCN3 RDH16 RDH5 RECQL REEP2 REEP4 REEP6 RELB REPS1 RFC2 RFC3 RFC5 RFLNB RFTN1 RFX2 RGL1 RGL2 RGPD1 RHBDF1 RHEBL1 RIMBP3 RIN2 RING1 RIPPLY3 RIT1 RMI1 RMI2 RNASE4 RNASEH2A RNF138 RNF227 RORC RPL17 RPL27A RPL28 RPL34 RPL37 RPL39L RPS12 RPS13 RPS26 RPS27 RPS6KA1 RPS7 RPS9 RRAGB RSF1 RSPH1 RTKN2 RTN4R RTN4RL2 RUMY3 RUMY4 S100A11 S100P SAC3D1 SACK1D SAGE1 SAPCD2 SARDH SAT1 SCAMP1 SCD SCML1 SDF4 SEC24D SELENOP SEMA3D SEMA3G SEMA6A SEPTIN4 SERPINI1 SERTAD3 SETD3 SFTPA2 SFXN2 SFXN5 SGO1 SGO2 SH2D5 SH3BGRL SHCBP1 SHD SHISA8 SHMT1 SHMT2 SI SKA3 SKP2 SLC16A10 SLC16A4 SLC16A8 SLC16A9 SLC17A7 SLC1A4 SLC1A5 SLC22A31 SLC25A10 SLC25A23 SLC25A35 SLC2A4 SLC2A6 SLC31A1 SLC31A2 SLC35B1 SLC35D1 SLC35D4 SLC35E4 SLC38A3 SLC45A3 SLC47A1 SLC6A9 SLC7A1 SLC7A5 SLC7A8 SLF1 SLITRK5 SLX4 SMC2 SMN1 SMOC1 SNCB SNRNP25 SNTA1 SOX8 SP110 SPC24 SPC25 SPDL1 SPHK2 SPPL2A SPSB1 SRRM3 SRRM4 ST8SIA6 STARD4 STEAP1 STEAP3 STIL STK11IP STK36 STOM STT3B SUSD5 SYNPO2 SYT1 SYT12 SYT4 SYTL2 TACC3 TAF1D TAF4B TASOR TBC1D23 TBC1D5 TCEA2 TCEAL1 TCF15 TCF19 TCF7 TCIM TEAD3 TEDC2 TENT5A TEX30 TFRC THBS1 THEM6 TICRR TIMELESS TIPE1 TK1 TLCD3B TLCD4 TLE2 TMC4 TMC7 TMED9 TMEM106B TMEM109 TMEM143 TMEM178B TMEM179 TMEM187 TMEM198 TMEM243 TMEM265 TMEM52 TMEM60 TMEM63A TMEM63C TMEM64 TMEM79 TMEM86A TMEM97 TMSB4X TNFRSF11B TNFRSF13C TNFSF15 TOMM40 TOP2A TOR4A TOX TP53I11 TPMT TPPP3 TPST2 TPX2 TRAIP TRAPPC13 TRIM13 TRIM46 TRIP10 TRIP13 TRNP1 TROAP TRPS1 TRPV3 TRPV4 TSC22D2 TSLP TSPAN4 TSPAN6 TSPAN8 TST TUBA1A TUBA1B TUBB4B TUBG1 TUBG2 TUFT1 TXNIP TYMS U2AF1L4 UBE2C UBE2T UBLCP1 UGT2B15 UGT8 UNC13B USP28 UXS1 VAMP1 VARS2 VIL1 VIM VWA1 WDR62 WDR76 WFS1 WNT7B XRCC2 XRCC3 YBX2 YJU2B ZBTB18 ZDHHC3 ZFTA ZNF141 ZNF17 ZNF223 ZNF224 ZNF251 ZNF264 ZNF266 ZNF28 ZNF333 ZNF367 ZNF385A ZNF415 ZNF441 ZNF492 ZNF497 ZNF503 ZNF518A ZNF530 ZNF561 ZNF581 ZNF596 ZNF608 ZNF614 ZNF623 ZNF692 ZNF707 ZNF711 ZNF783 ZNF789 ZNF839 ZNF880 ZNG1E ZNRF2 ZSCAN30 ZWINT

Column: mcr-23-0958_supplementary_table_s2_suppst2.xlsx-Sheet1-Unnamed_13; mcr-23-0958_supplementary_table_s2_suppst2.xlsx-Sheet1-Unnamed_19
Genes (620): AADAT AAK1 ABCC1 ABHD2 ABHD3 ACAD11 ACADL ACBD7 ACP3 ACRV1 ACTB ADAM7 ADAM9 ADCK5 ADCY6 ADD3 ADGRL3 ADPRHL1 ADPRM AGA AGAP2 AGPAT5 AHNAK ALDH3A2 AMIGO2 AMT ANGPTL4 ANLN ANP32E ANXA1 ANXA9 AP1S3 AP3M2 AP4S1 APLN APOBEC3B APOL2 AR ARC ARHGAP11A ARHGEF3 ARHGEF4 ARL6IP1 ARMC1 ARMH1 ASAH2 ASB6 ASF1B ASPH ASPM ATAD2 ATCAY ATF7-NPFF ATOH8 ATP6V1C1 ATP6V1C2 ATP7B ATP8A1 BAMBI BASP1 BCHE BDH2 BICDL2 BMAL2 BPNT2 BRIP1 BUB1 BUB1B C11orf52 C17orf58 C1QL1 C1orf56 C3orf80 C5orf34 CAB39L CALCOCO1 CALML4 CALU CAMK2B CAMK2D CAMKV CAT CBFB CCDC183 CCN3 CCNA2 CCNP CD24 CDC25A CDC25B CDCA4 CDCA5 CDCA8 CDH18 CDH6 CDIPT CDK14 CDK17 CDS2 CENPF CEP55 CFAP410 CHADL CHRM1 CHRM4 CHRNA2 CIAO2A CIP2A CKAP2 CKAP2L CKAP5 CKS1B CLDN11 CLIC3 CLIP1 CNN2 COL3A1 COL5A2 COL9A2 COMT CREB3L1 CRIP1 CROT CRYL1 CTIF CYB5B CYP2S1 DAPL1 DAZAP2 DBF4 DDAH2 DDIT4L DENND5A DENND6A DEPDC1 DEPDC1B DEPDC5 DHCR7 DHRS2 DIAPH3 DISC1 DLGAP5 DLX1 DLX2 DMTN DNA2 DNAAF5 DNAJB11 DNAJC18 DOCK8 DPY19L3 DTX3 DUSP5 DYRK1B E2F7 ECT2 EDEM3 EIF1AX EIF2AK3 EIF3F ELAPOR1 ELF5 ELFN1 ELL2 ELOVL2 EME1 ENPP5 ERBB3 ERI2 ERLIN2 ERMAP ERRFI1 ESCO2 ESPL1 ETFRF1 EVI5 EVX1 F3 FADS1 FAM169A FAM228B FAM229A FAM47C FAM47E FAM8A1 FANCI FARP1 FBLN1 FBXO5 FCGRT FEN1 FERMT2 FERMT3 FKBP5 FLNB FOXM1 FOXO4 FRMD8 FSAF1 FXYD3 FYRD1 FYTTD1 GAB2 GAL3ST1 GALNT7 GARIN5A GAS2L3 GBGT1 GCNT1 GDF15 GINS3 GJA1 GNG4 GP1BB GPER1 GPR160 GPR35 GRAMD1A GRIK2 GRM8 GSDMB GSTA4 GSTM2 GTF2IRD2 GTSE1 GUCA1B GUCY1B1 H2AC25 H2AC6 H2BC12 H2BC21 H3C10 H3C6 H4C14 H4C15 HACD2 HBA1 HELLS HES7 HIBADH HJURP HK2 HMGB2 HMMR HOMER2 HOXC10 HOXC11 HOXC12 HOXC13 HPN HSD11B1L HSPB8 ICE1 ID3 IDNK IDUA IER5L IFI30 IFNGR2 IFT140 IGF1 IGFBP3 IQCN IQGAP3 JUN KBTBD8 KCNJ3 KCNQ2 KCNQ4 KIF11 KIF13B KIF18B KIF23 KIF4A KIF5C KLC3 KLF15 KLF9 KLHL1 KLHL35 KLK3 KPNA2 KRT19 LBR LDHA LDLRAD3 LEF1 LGALS3BP LHPP LIMA1 LIN7C LIN9 LMNB1 LPAR3 LRATD1 LRFN5 LRRC49 LRRC4C LRRC8A LTC4S LUZP2 MACIR MAD2L1 MAF MAL2 MAN2B1 MAOA MAP1LC3A MAP7D2 MAPK4 MAPK8 MARS2 MATN2 MCAM MCM10 MCM2 MCM8 MCRIP1 MDC1 MED11 MELK MESD MESP1 METTL25 MEX3D MFSD2A MIEF2 MKI67 MKNK2 MME MMP17 MMP24OS MOB3C MOB4 MPV17L2 MT1E MT1G MT1X MT2A MTFP1 MTHFD2 MUC13 MXD4 MYADM MYB MYOF N4BP2L1 NAMPT NCAM2 NCAPG2 NCAPH NCMAP NDC1 NECTIN4 NEDD4L NEIL1 NEK2 NEMP1 NET1 NFIB NHLRC4 NID1 NIPA2 NKPD1 NKX3-1 NME1-NME2 NME3 NME4 NOP53 NOXA1 NOXO1 NPB NPNT NPR1 NPR3 NPTX1 NPTX2 NTS NUF2 NUP107 NUP188 NUSAP1 NXPE3 OGFR ORAI3 ORC1 ORC6 OSBPL3 OTUD6B OTULINL OXCT2 P2RY1 PANX2 PARPBP PBK PBXIP1 PCDHB10 PCDHB13 PCDHB14 PCDHB15 PCDHB16 PCDHB7 PCDHB8 PCDHB9 PCED1B PDE4B PDE6B PDLIM7 PEG10 PER1 PEX11G PGBD5 PGLS PHF11 PHGDH PIMREG PLA2G3 PLD2 PLEKHA2 PLEKHB1 PLEKHG2 PLGRKT PLK1 PLOD2 PLSCR3 PMEPA1 PNP PNPLA7 POLQ PPAT PPFIA2 PPM1N PPOX PRAC1 PRICKLE2 PRRT1B PRSS23 PRUNE2 PSTPIP2 PTCH1 PTGER4 PTGES PYROXD2 RAB25 RAB27B RACGAP1 RAD51AP1 RALYL RBM24 RBMS2 RDH5 RECQL REEP2 REEP6 RELL1 RELT REXO5 RFC3 RFK RGPD1 RGS2 RHOB RHPN2 RIBC2 RIOK3 RND3 ROBO1 RPAP2 RPL28 RPS6KA5 RSF1 RSPH1 RTEL1 RTKN2 RTN4RL2 RUMY3 RUMY4 RWDD2A S1PR3 SACK1D SCD SCLY SCX SEC23A SECTM1 SELENBP1 SELENOP SEMA3D SEMA6A SERPINI1 SESN3 SFN SFXN1 SGK2 SGO1 SGSM2 SH2D5 SH3BGRL2 SHCBP1 SKA1 SLC16A1 SLC16A14 SLC1A4 SLC22A31 SLC23A3 SLC25A29 SLC31A2 SLC35D4 SLC38A4 SLC39A13 SLC40A1 SLC43A1 SLC45A3 SLC47A1 SLC6A9 SLC7A5 SLCO2A1 SLITRK5 SMC2 SMC4 SNAI2 SNCB SOX9 SP110 SPATA13 SPOCK1 SPSB1 SPTAN1 SQOR SRP54 SRRM4 SSR1 SSTR1 ST3GAL1 ST8SIA6 STAP2 STARD3NL STK39 STON1 STX3 STX4 STYK1 SYCE1L SYT1 SYT4 TACC3 TCEAL1 TENT5C TGM1 TICRR TIPE1 TJP3 TLDC2 TMCC3 TMEM178B TMEM198 TMEM219 TMEM238 TMEM265 TMEM63C TMEM64 TMEM91 TMEM97 TMPO TMPRSS2 TMT1A TMTC1 TNFSF15 TNS2 TPPP3 TPX2 TRAF1 TRAF3IP2 TRIM3 TRIM35 TRIM36 TRIP13 TROAP TRPS1 TSKU TSLP TSPAN10 TSPAN31 TSPOAP1 TTBK2 TTC6 TTK TUBA1A TXNDC16 TXNIP UBE2C UGT2B15 UNC13A USP28 USP43 VGF VIL1 VPS35 WDHD1 WDR62 WSB2 XRCC2 YPEL3 YTHDF3 ZBTB16 ZDHHC3 ZFAT ZFP92 ZMIZ1 ZNF345 ZNF367 ZNF385A ZNF530 ZNF552 ZNF581 ZNF584 ZNF629 ZNF711 ZNF789 ZNG1A

Column: mcr-23-0958_supplementary_table_s2_suppst2.xlsx-Sheet1-Unnamed_16; mcr-23-0958_supplementary_table_s2_suppst2.xlsx-Sheet1-Unnamed_20
Genes (637): AADAT AAK1 ABCC1 ABHD2 ABHD3 ACAD11 ACADL ACBD7 ACP3 ACRV1 ACTB ADAM7 ADAM9 ADCK5 ADCY6 ADD3 ADGRL3 ADPRHL1 ADPRM AGA AGAP2 AGPAT5 AHNAK ALDH3A2 AMIGO2 AMT ANGPTL4 ANLN ANP32E ANXA1 ANXA9 AP1S3 AP3M2 AP4S1 APLN APOBEC3B APOL2 AR ARC ARHGAP11A ARHGEF3 ARHGEF4 ARL6IP1 ARMC1 ARMH1 ASAH2 ASB6 ASF1B ASPH ASPM ATAD2 ATCAY ATF7-NPFF ATOH8 ATP6V1C1 ATP6V1C2 ATP7B ATP8A1 BAMBI BASP1 BCHE BDH2 BICDL2 BMAL2 BPNT2 BRD2 BRIP1 BUB1 BUB1B C11orf52 C17orf58 C1QL1 C1orf56 C3orf80 C5orf34 CAB39L CALCOCO1 CALML4 CALU CAMK2B CAMK2D CAMKV CAT CBFB CCDC183 CCDC92 CCN3 CCNA2 CCNP CD24 CDC25A CDC25B CDCA4 CDCA5 CDCA8 CDH18 CDH6 CDIPT CDK14 CDK17 CDS2 CENPF CEP55 CFAP410 CHADL CHRM1 CHRM4 CHRNA2 CIAO2A CIP2A CKAP2 CKAP2L CKAP5 CKS1B CLDN11 CLIC1 CLIC3 CLIP1 CNN2 COL3A1 COL5A2 COL9A2 COMT CREB3L1 CRIP1 CROT CRYL1 CTIF CYB5B CYP2S1 DAPL1 DAZAP2 DBF4 DCAF5 DDAH2 DDIT4L DENND5A DENND6A DEPDC1 DEPDC1B DEPDC5 DHCR7 DHRS2 DIAPH3 DISC1 DLGAP5 DLX1 DLX2 DMTN DNA2 DNAAF5 DNAJB11 DNAJC18 DOCK8 DPY19L3 DTX3 DUSP5 DYRK1B E2F7 ECT2 EDEM3 EGFL8 EIF1AX EIF2AK3 EIF3F ELAPOR1 ELF5 ELFN1 ELL2 ELOVL2 EME1 ENPP5 ERBB3 ERI2 ERLIN2 ERMAP ERRFI1 ESCO2 ESPL1 ETFRF1 EVI5 EVX1 F3 FADS1 FAM169A FAM228B FAM229A FAM47C FAM47E FAM8A1 FANCI FARP1 FBLN1 FBXO5 FCGRT FEN1 FERMT2 FERMT3 FKBP5 FLNB FOXM1 FOXO4 FRMD8 FSAF1 FXYD3 FYRD1 FYTTD1 GAB2 GAL3ST1 GALNT7 GARIN5A GAS2L3 GBGT1 GCNT1 GDF15 GINS3 GJA1 GNG4 GP1BB GPER1 GPR160 GPR35 GRAMD1A GRIK2 GRM8 GSDMB GSTA4 GSTM2 GSTT1 GTF2IRD2 GTSE1 GUCA1B GUCY1B1 H2AC25 H2AC6 H2BC12 H2BC21 H3C10 H3C6 H4C14 H4C15 HACD2 HBA1 HCN3 HELLS HES7 HIBADH HJURP HK2 HLA-DMB HMGB2 HMMR HOMER2 HOXC10 HOXC11 HOXC12 HOXC13 HPN HSD11B1L HSPB8 ICE1 ID3 IDNK IDUA IER5L IFI30 IFNGR2 IFT140 IGF1 IGFBP3 IQCN IQGAP3 JUN KBTBD8 KCNJ3 KCNQ2 KCNQ4 KIF11 KIF13B KIF18B KIF23 KIF4A KIF5C KIFC1 KLC3 KLF15 KLF9 KLHL1 KLHL35 KLK3 KPNA2 KRT19 LBR LDHA LDLRAD3 LEF1 LGALS3BP LHPP LIMA1 LIN7C LIN9 LMNB1 LMNTD2 LPAR3 LRATD1 LRFN5 LRRC49 LRRC4C LRRC8A LTC4S LUZP2 MACIR MAD2L1 MAF MAL2 MAN2B1 MAOA MAP1LC3A MAP7D2 MAPK4 MAPK8 MAPT MARS2 MATN2 MCAM MCM10 MCM2 MCM8 MCRIP1 MDC1 MED11 MELK MESD MESP1 METTL25 MEX3D MFSD2A MIEF2 MKI67 MKNK2 MME MMP17 MMP24OS MOB3C MOB4 MPV17L2 MT1E MT1G MT1X MT2A MTFP1 MTHFD2 MUC13 MXD4 MYADM MYB MYOF N4BP2L1 NAMPT NCAM2 NCAPG2 NCAPH NCMAP NDC1 NECTIN4 NEDD4L NEIL1 NEK2 NEMP1 NET1 NFIB NHLRC4 NID1 NIPA2 NKPD1 NKX3-1 NME1-NME2 NME3 NME4 NOP53 NOXA1 NOXO1 NPB NPEPL1 NPNT NPR1 NPR3 NPTX1 NPTX2 NTS NUF2 NUP107 NUP188 NUSAP1 NXPE3 OGFR ORAI3 ORC1 ORC6 OSBPL3 OTUD6B OTULINL OXCT2 P2RY1 PANX2 PARPBP PBK PBXIP1 PCDHB10 PCDHB13 PCDHB14 PCDHB15 PCDHB16 PCDHB7 PCDHB8 PCDHB9 PCED1B PDE4B PDE6B PDLIM7 PEG10 PER1 PEX11G PGBD5 PGLS PHF11 PHGDH PIMREG PLA2G3 PLD2 PLEKHA2 PLEKHB1 PLEKHG2 PLEKHM1 PLGRKT PLK1 PLOD2 PLSCR3 PMEPA1 PNP PNPLA7 POLQ PPAT PPFIA2 PPM1N PPOX PRAC1 PRICKLE2 PRRT1B PRSS23 PRUNE2 PSTPIP2 PTCH1 PTGER4 PTGES PUF60 PYROXD2 RAB25 RAB27B RACGAP1 RAD51AP1 RALYL RBM24 RBMS2 RDH5 RECQL REEP2 REEP6 RELL1 RELT REXO5 RFC3 RFK RGPD1 RGS2 RHOB RHPN2 RIBC2 RIOK3 RND3 ROBO1 RPAP2 RPL28 RPS6KA5 RSF1 RSPH1 RTEL1 RTKN2 RTN4RL2 RUMY3 RUMY4 RWDD2A S1PR3 SACK1D SCD SCLY SCX SEC23A SECTM1 SELENBP1 SELENOP SEMA3D SEMA6A SERPINI1 SESN3 SFN SFXN1 SGK2 SGO1 SGSM2 SH2D5 SH3BGRL2 SHCBP1 SKA1 SLC16A1 SLC16A14 SLC1A4 SLC22A31 SLC23A3 SLC25A29 SLC31A2 SLC35D4 SLC38A4 SLC39A13 SLC40A1 SLC43A1 SLC45A3 SLC47A1 SLC6A9 SLC7A5 SLCO2A1 SLITRK5 SMC2 SMC4 SNAI2 SNCB SOX9 SP110 SPATA13 SPOCK1 SPSB1 SPTAN1 SQOR SRP54 SRRM4 SSR1 SSTR1 ST3GAL1 ST8SIA6 STAP2 STARD3NL STK39 STON1 STX3 STX4 STYK1 SYCE1L SYT1 SYT4 TACC3 TAP2 TCEAL1 TENT5C TGM1 TICRR TIPE1 TJP3 TLDC2 TMC4 TMCC3 TMEM178B TMEM198 TMEM219 TMEM238 TMEM265 TMEM63C TMEM64 TMEM91 TMEM97 TMPO TMPRSS2 TMT1A TMTC1 TNFSF15 TNS2 TPPP3 TPX2 TRAF1 TRAF3IP2 TRIM3 TRIM35 TRIM36 TRIP13 TROAP TRPS1 TSKU TSLP TSPAN10 TSPAN31 TSPOAP1 TTBK2 TTC6 TTK TUBA1A TXNDC16 TXNIP UBE2C UGT2B15 UNC13A USP28 USP43 VGF VIL1 VPS35 WDHD1 WDR62 WSB2 XRCC2 YPEL3 YTHDF3 ZBTB16 ZDHHC3 ZFAT ZFP92 ZMIZ1 ZNF117 ZNF345 ZNF367 ZNF385A ZNF530 ZNF552 ZNF581 ZNF584 ZNF629 ZNF711 ZNF789 ZNG1A
